Paper: PMC2784331
Source: Rummagene, which extracts columns of genes from supplementary tables. Genes are given as human symbols even where the study used another organism, and not in the table's order.

Column: gb-2009-10-10-r116-S2.xls-Additional_data_file_2-Unnamed_1
Caption: the genes and ECS that we have targeted in this study (Additional data file **2**)  Additional data file 2Genes and ECS targeted in the present study  Click here for file
Genes (605): ABCC5, ACE, ACTL6A, ACTL6B, ACTR10, ACTR1A, ACTR1B, ACTR2, ACTR3, ACTR3B, ACTR5, ACTR6, ACTR8, ADIPOQ, AGAP2, AKT1, AKT1S1, AKT2, AKT3, AKTIP, ALKBH1, ALKBH2, ALKBH3, AMBRA1, APH1A, APH1B, APP, APTX, ARHGEF6, ARID1A, ARID1B, ASMTL, ATG5, ATG7, ATM, ATP1A1, ATP1A2, ATP1A3, ATP1A4, ATP5F1B, ATP5PO, ATP6V0A1, ATP6V0A4, ATP6V1H, ATR, ATRX, AURKB, BARD1, BAX, BAZ1B, BCL2, BCL2A1, BCL2L1, BECN1, BLM, BNIP3L, BRCA1, BRCA2, BRIP1, BUB1B, BUB3, CADPS, CADPS2, CAT, CBX1, CBX3, CBX5, CCDC88A, CDC20, CDC25A, CDC25B, CDC25C, CDC5L, CDC6, CDC7, CDCA8, CDH1, CDKN1B, CENPA, CENPE, CERS2, CERS3, CERS4, CERS5, CERS6, CETN2, CETP, CHD1, CHD2, CHD3, CHD4, CHD5, CHD7, CHD8, CHD9, CHEK1, CHEK2, CHRFAM7A, CHRNA7, CLSPN, CNGA1, CNGA2, CNGA3, CNGA4, CNN1, CNN2, CNN3, CNOT6, CNOT6L, COPS2, COQ3, COQ7, COX5B, CRYAA, CRYAB, CSH1, CSH2, CSHL1, CUL4A, CYC1, DCC, DCLRE1A, DCLRE1B, DCLRE1C, DDB1, DDIT4, DDIT4L, DLG1, DMAP1, DNA2, DNAH1, DNAH10, DNAH11, DNAH12, DNAH14, DNAH17, DNAH2, DNAH3, DNAH6, DNAH7, DNAH9, DNASE2, DNASE2B, DNTT, DUT, DYNC2H1, EFS, EGFR, EME1, EME2, ERBB2, ERCC1, ERCC2, ERCC3, ERCC4, ERCC6L, ERCC8, ESPL1, EXO1, FAAP24, FABP12, FABP3, FABP4, FABP5, FABP7, FABP9, FAM86B1, FANCA, FANCB, FANCC, FANCD2, FANCE, FANCF, FANCG, FANCI, FANCL, FANCM, FBXO11, FEN1, FEZ1, FEZ2, FOXO1, FOXO3, FOXO4, FOXO6, GABARAPL1, GCK, GH1, GH2, GHR, GNA11, GNA12, GNA13, GNA14, GNA15, GNAI1, GNAI2, GNAI3, GNAL, GNAO1, GNAQ, GNAS, GNAT1, GNAT2, GNAT3, GNAZ, GPD1, GPD1L, H2AZ1, HAUS7, HDAC1, HDAC2, HELQ, HID1, HK1, HK2, HK3, HKDC1, HSP90AA1, HSPA1A, HSPA1B, HSPA1L, HSPA2, HSPA5, HSPA8, HSPA9, HSPB1, HSPB2, HSPB6, HTATIP2, HUS1, IDH3A, IFT122, IFT140, IFT172, IFT52, IFT57, IFT80, IFT88, IGF1, IGF1R, INCENP, ING1, ING2, ING3, ING4, ING5, INO80, INO80B, INO80C, INO80D, INO80E, INSR, IRS1, IRS2, IRS4, KIF17, KIF2C, KL, KRAS, LAMP2, LARS2, LIG1, LIG3, LIG4, LMNA, LRPPRC, MAD1L1, MAD2L1, MAD2L1BP, MAGI2, MAGI3, MAP2K1, MAP2K7, MAPK10, MAPK14, MAPK8, MAPK9, MAPKAP1, MAST2, MCC, MCL1, MDC1, MDM2, MEN1, METTL23, MITF, MLH1, MLLT3, MLST8, MND1, MRE11, MSRA, MTCP1, MTOR, MUS81, MUTYH, NAGK, NAPRT, NBN, NDUFS3, NEIL1, NEIL2, NF1, NF2, NFYC, NHEJ1, NMT1, NMT2, NPY, NR1H3, NR3C1, NSD3, NUDT1, NUP98, OGG1, OPA1, OVOL1, OVOL2, PALB2, PANK4, PARP1, PARP2, PCMT1, PCMTD1, PCMTD2, PCNA, PCYT1A, PCYT1B, PDE10A, PDE11A, PDE12, PDE1A, PDE1B, PDE1C, PDE2A, PDE3A, PDE3B, PDE4A, PDE4B, PDE4C, PDE4D, PDE5A, PDE6A, PDE6B, PDE6C, PDE7A, PDE7B, PDE8A, PDE8B, PDE9A, PDPK1, PGBD3, PHB1, PHB2, PHLPP2, PI4KB, PIK3C2A, PIK3C2B, PIK3C2G, PIK3C3, PIK3CA, PIK3CB, PIK3CD, PIK3CG, PIK3R1, PIK3R2, PIK3R3, PIK3R4, PIK3R5, PLAU, PLRG1, PMP2, PMS2, PNKP, POLA1, POLE, POLH, POLK, POLL, POLM, POLQ, POLR2A, PON1, POU1F1, PPARG, PRDX1, PRKAA1, PRKAA2, PRKAB1, PRKAB2, PRKACA, PRKACB, PRKACG, PRKAG1, PRKAG2, PRKAG3, PRKAR2B, PRKDC, PRKG1, PRKG2, PRKN, PRKX, PROP1, PRPF19, PRR5, PSEN1, PSEN2, PSENEN, PSMC3IP, PSMC5, PSMD8, PTEN, PTTG1, RAD1, RAD17, RAD18, RAD23B, RAD50, RAD51, RAD51B, RAD51C, RAD51D, RAD52, RAD54B, RAD54L, RAD9A, RALGPS1, RALGPS2, RAP1B, RAPGEF1, RASGRF1, RASGRF2, RASGRP1, RASGRP2, RASGRP3, RASGRP4, RB1, RBBP8, RBPJ, RBPMS, RBPMS2, RCC2, REC8, RECQL, RECQL4, RECQL5, REV3L, RFX1, RFX2, RFX3, RGN, RHEB, RICTOR, RMI1, RNF8, RPA1, RPA2, RPA3, RPA4, RPL31, RPL6, RPS27, RRAS2, RRM1, RUNX3, RUVBL1, RUVBL2, S100A4, SAP30, SDHC, SFN, SGK1, SGO1, SH3GLB1, SHC1, SIRT1, SIRT2, SIRT3, SIRT4, SIRT5, SIRT6, SIRT7, SKIL, SLC13A1, SLC13A2, SLC13A3, SLC13A4, SLC13A5, SLC25A14, SLC25A27, SMAD2, SMAD4, SMARCA1, SMARCA2, SMARCA4, SMARCA5, SMARCAD1, SMARCAL1, SMARCB1, SMARCC1, SMARCC2, SMARCD1, SMARCD2, SMARCD3, SMARCE1, SMC1A, SMC1B, SMUG1, SNCA, SOD1, SOD2, SOS1, SOS2, SPEN, SPO11, SRCAP, STK4, STX1A, STX1B, STX2, STX3, STX4, SYNJ1, SYNJ2, TAGLN, TAGLN2, TAGLN3, TAOK1, TCL1A, TCL1B, TDG, TDP1, TELO2, TENT4A, TENT4B, TFE3, TFEB, TFEC, TGFA, TGFB1, TGFB2, TGFB3, THEM4, TNF, TOP3A, TOP3B, TOPBP1, TP53, TP53BP1, TP63, TRAM1, TRAM1L1, TRAM2, TREX1, TRIM59, TRIT1, TRPA1, TRPM8, TRPV1, TRPV2, TRPV3, TRPV4, TUB, TULP1, TULP2, TULP3, UBE2A, UBE2B, UBE2C, UBE2N, UBE2T, UBE2V1, UCHL1, UCP1, UCP2, UCP3, UIMC1, UNC13A, UNC13B, UNC13C, UNG, UQCRFS1, USP1, USP44, VPS72, WDHD1, WRN, WT1, XAB2, XRCC1, XRCC2, XRCC3, XRCC4, XRCC5, XRCC6, YWHAB, YWHAE, YWHAG, YWHAH, YWHAQ, YWHAZ, ZNF622, ZW10, ZWILCH

Column: gb-2009-10-10-r116-S2.xls-Additional_data_file_2-Unnamed_2
Caption: the genes and ECS that we have targeted in this study (Additional data file **2**)  Additional data file 2Genes and ECS targeted in the present study  Click here for file
Genes (604): ABCC5, ACE, ACTL6A, ACTL6B, ACTR10, ACTR1A, ACTR1B, ACTR2, ACTR3, ACTR3B, ACTR5, ACTR6, ACTR8, ADIPOQ, AGAP2, AKT1, AKT1S1, AKT2, AKT3, AKTIP, ALKBH1, ALKBH2, ALKBH3, AMBRA1, APH1A, APH1B, APP, APTX, ARHGEF6, ARID1A, ARID1B, ASMTL, ATG5, ATG7, ATM, ATP1A1, ATP1A2, ATP1A3, ATP1A4, ATP5F1B, ATP6V0A1, ATP6V0A4, ATP6V1H, ATR, ATRIP, ATRX, AURKB, BARD1, BAX, BAZ1B, BCL2, BCL2A1, BCL2L1, BECN1, BECN2, BLM, BNIP3L, BRCA1, BRCA2, BRIP1, BUB1B, BUB3, CADPS, CADPS2, CAT, CBX1, CBX3, CBX5, CCDC88A, CDC20, CDC25A, CDC25B, CDC25C, CDC5L, CDC6, CDC7, CDCA8, CDH1, CDK1, CDKN1B, CENPA, CENPE, CERS2, CERS3, CERS4, CERS5, CERS6, CETN2, CETP, CHD1, CHD2, CHD3, CHD4, CHD5, CHD7, CHD8, CHD9, CHEK1, CHEK2, CHRFAM7A, CHRNA7, CLSPN, CMC4, CNGA1, CNGA2, CNGA3, CNGA4, CNN1, CNN2, CNN3, CNOT6, CNOT6L, COPS2, COQ3, COQ7, COX5B, CRYAA, CRYAB, CSH1, CSH2, CSHL1, CUL4A, CYC1, DCC, DCLRE1A, DCLRE1B, DCLRE1C, DDB1, DDIT4, DDIT4L, DLG1, DMAP1, DNA2, DNAH1, DNAH10, DNAH11, DNAH14, DNAH17, DNAH2, DNAH3, DNAH7, DNAH9, DNASE2, DNASE2B, DNTT, DUT, DYNC2H1, EFS, EGFR, EME1, EME2, ERBB2, ERCC1, ERCC2, ERCC3, ERCC4, ERCC6L, ERCC8, ESPL1, EXO1, FAAP24, FABP12, FABP3, FABP4, FABP5, FABP7, FABP9, FAM86B1, FAM86B2, FANCA, FANCB, FANCC, FANCD2, FANCE, FANCF, FANCI, FANCL, FANCM, FBXO11, FEN1, FEZ1, FEZ2, FOXO1, FOXO3, FOXO4, FOXO6, GABARAPL1, GCK, GH2, GHR, GNA11, GNA12, GNA13, GNA14, GNA15, GNAI1, GNAI2, GNAI3, GNAL, GNAO1, GNAQ, GNAS, GNAT1, GNAT2, GNAT3, GNAZ, GPD1, GPD1L, H2AZ1, HAUS7, HDAC1, HDAC2, HELQ, HID1, HK1, HK2, HK3, HKDC1, HSP90AA1, HSPA1A, HSPA1B, HSPA1L, HSPA2, HSPA5, HSPA8, HSPA9, HSPB1, HSPB2, HSPB6, HTATIP2, HUS1B, IDH3A, IFT122, IFT140, IFT172, IFT52, IFT57, IFT80, IFT88, IGF1, IGF1R, INCENP, ING1, ING2, ING3, ING4, ING5, INO80, INO80B, INO80C, INO80D, INO80E, INSR, IRS1, IRS2, IRS4, KIF17, KIF2C, KL, KRAS, LAMP2, LARS2, LIG1, LIG3, LIG4, LMNA, LRPPRC, MAD1L1, MAD2L1, MAD2L1BP, MAGI2, MAGI3, MAP2K1, MAP2K7, MAPK10, MAPK14, MAPK8, MAPK9, MAPKAP1, MAST2, MCC, MCL1, MDC1, MDM2, MEN1, METTL23, MITF, MLH1, MLLT3, MND1, MRE11, MSRA, MTOR, MUS81, MUTYH, NAGK, NAPRT, NBN, NDUFS3, NEIL1, NEIL2, NF1, NF2, NFYC, NHEJ1, NMT1, NMT2, NPY, NR1H3, NR3C1, NSD3, NUDT1, NUP98, OGG1, OPA1, OVOL1, OVOL2, OVOL3, PALB2, PANK4, PARP1, PARP2, PCMT1, PCMTD1, PCMTD2, PCNA, PCYT1A, PCYT1B, PDE10A, PDE11A, PDE12, PDE1A, PDE1B, PDE1C, PDE2A, PDE3A, PDE3B, PDE4A, PDE4B, PDE4C, PDE4D, PDE5A, PDE6A, PDE6B, PDE6C, PDE7A, PDE7B, PDE8A, PDE8B, PDE9A, PDPK1, PEDS1-UBE2V1, PHB1, PHB2, PHLPP2, PI4KB, PIK3C2A, PIK3C2B, PIK3C2G, PIK3C3, PIK3CA, PIK3CB, PIK3CD, PIK3CG, PIK3R1, PIK3R2, PIK3R3, PIK3R4, PIK3R5, PLAU, PLRG1, PMP2, PMS2, PNKP, POLA1, POLE, POLH, POLK, POLL, POLM, POLQ, POLR2A, PON1, POU1F1, PPARG, PRDX1, PRKAA1, PRKAA2, PRKAB1, PRKAB2, PRKACA, PRKACB, PRKACG, PRKAG1, PRKAG2, PRKAG3, PRKAR2B, PRKG1, PRKG2, PRKN, PRKX, PROP1, PRPF19, PRR5, PRR5L, PSEN1, PSEN2, PSENEN, PSMC3IP, PSMC5, PSMD8, PTEN, PTTG1, RAD1, RAD17, RAD18, RAD23B, RAD50, RAD51, RAD51B, RAD51C, RAD51D, RAD52, RAD54B, RAD54L, RAD9A, RALGPS1, RALGPS2, RAP1B, RAPGEF1, RASGRF1, RASGRF2, RASGRP1, RASGRP2, RASGRP3, RASGRP4, RB1, RBBP8, RBPJ, RBPMS, RBPMS2, RCC2, REC8, RECQL, RECQL4, RECQL5, REV3L, RFX1, RFX2, RFX3, RGN, RHEB, RICTOR, RMI1, RNF8, RPA1, RPA2, RPA3, RPA4, RPL31, RPL6, RPS27, RPTOR, RRAS2, RRM1, RUNX3, RUVBL1, RUVBL2, S100A4, SAP30, SDHC, SEM1, SFN, SGK1, SGO1, SH3GLB1, SHC1, SIRT1, SIRT2, SIRT3, SIRT4, SIRT5, SIRT6, SIRT7, SKIL, SLC13A1, SLC13A2, SLC13A3, SLC13A4, SLC13A5, SLC25A14, SLC25A27, SMAD2, SMAD4, SMARCA1, SMARCA2, SMARCA4, SMARCA5, SMARCAD1, SMARCAL1, SMARCB1, SMARCC1, SMARCC2, SMARCD1, SMARCD2, SMARCD3, SMARCE1, SMC1A, SMC1B, SMUG1, SNCA, SOD1, SOS1, SOS2, SPEN, SPO11, SRCAP, STK4, STX1A, STX1B, STX2, STX3, STX4, SYNJ1, SYNJ2, TAGLN, TAGLN2, TAGLN3, TAOK1, TCEANC, TCL1A, TCL1B, TDG, TDP1, TELO2, TENT4A, TENT4B, TFE3, TFEB, TFEC, TGFA, TGFB1, TGFB2, TGFB3, THEM4, TOP3A, TOP3B, TOPBP1, TP53, TP53BP1, TP63, TRAM1, TRAM1L1, TRAM2, TRIM59, TRIT1, TRPA1, TRPM8, TRPV1, TRPV2, TRPV3, TRPV4, TUB, TULP1, TULP2, TULP3, UBE2A, UBE2B, UBE2C, UBE2N, UBE2T, UCHL1, UCP1, UCP2, UCP3, UIMC1, UNC13A, UNC13B, UNC13C, UNG, UQCRFS1, USP1, USP44, VCP, VPS72, WDHD1, WRN, WT1, XAB2, XRCC1, XRCC2, XRCC3, XRCC4, XRCC5, XRCC6, YWHAB, YWHAE, YWHAG, YWHAH, YWHAQ, YWHAZ, ZNF622, ZW10, ZWILCH
